Paper: PMC13578087
Source: Rummagene, which extracts columns of genes from supplementary tables. Genes are given as human symbols even where the study used another organism, and not in the table's order.

Column: 12032_2026_3409_MOESM2_ESM.pdf-0-MAPK3
Genes (19): HGF, GLS, SPRY2, SLC7A5, DUSP6, SPRY4, ETV4, GLS2, ETV5, FOSL1, MYC, GLUD1, SLC1A5, CCND1, GOT2, MET, MAPK1, ETV1, EGR1
